Paper: PMC12402623
Gene lists read by software from the paper's tables and supplementary files (Rummagene). Names were converted to human gene symbols, whatever the organism studied; row order is not kept.

Column: MCO2-6-e70314.nxml-TABLE_1-Disease_category
Genes (12): PARP10 PARP11 PARP12 PARP14 PARP15 PARP16 PARP2 PARP4 PARP6 PARP9 TIPARP ZC3HAV1
